Paper: PMC9617432
Gene lists read by software from the paper's tables and supplementary files (Rummagene). Names were converted to human gene symbols, whatever the organism studied; row order is not kept.

Column: 12711_2022_762_MOESM1_ESM.xlsx-Feuil1-Gene
Caption: Several forms of pure or syndromic CP have been described in domestic animals [9, **1**]  Additional file 1: Table S1. List of the disorders in animals (except man, mouse, rat and zebrafish) which include “cleft palate” as a clinical sign. All the data originate from OMIA (Online Mendelian Inheritance in Animals, www.omia.org). All the cattle disorders are written in bold. AR: autosomal recessive; AD: autosomal dominant; UK: unknown
Genes (9): ACAN, ADAMTS20, CHRNB1, DLX6, ESRP2, HES7, NHLRC2, OTX2, PIGH
